Paper: PMC12335545
Gene lists read by software from the paper's tables and supplementary files (Rummagene). Names were converted to human gene symbols, whatever the organism studied; row order is not kept.

Column: 41598_2025_Article_11129.nxml-Table_2-Function; 41598_2025_Article_11129.nxml-Table_3-Function
Genes (10): ATP5PF, F10, F11, F12, F2, F3, F5, F7, F8, F9

Column: 41598_2025_Article_11129.nxml-Table_5-Test_Function
Genes (6): F10, F2, F3, F7, F8, F9
